Paper: PMC3966433
Gene lists read by software from the paper's tables and supplementary files (Rummagene). Names were converted to human gene symbols, whatever the organism studied; row order is not kept.

Column: v1.xml-Table_1-Enzyme
Genes (7): HDAC2, DNMT1, KAT7, HDAC1, KAT2A, KAT2B, MORF4L1
